Paper: PMC12567361
Source: Rummagene, which extracts columns of genes from supplementary tables. Genes are given as human symbols even where the study used another organism, and not in the table's order.

Column: pharmaceutics-17-01262.nxml-Table_2-Gene_1; pharmaceutics-17-01262.nxml-Table_3-Biotarget_1
Genes (8): ATR, EGLN2, MAPK10, FABP4, CALCRL, HCAR2, FGF2, MAPK14
